Source: Rummagene, which extracts columns of genes from supplementary tables. Genes are given as human symbols even where the study used another organism, and not in the table's order.

Genes (11): CCL17, CCL2, CCL3, CCL5, CXCL1, CXCL10, CXCL12, CXCL16, CXCL5, MIF, PF4
Column: main.nxml--Chemokine
Caption: (e.g. IL-1RA, IL-10, IL-13, IL-18, IL-19) is also associated with reduced macrophage recruitment (see **Table 3**)  The roles of interleukins in atherosclerosisIL-1αIL-1βIL-1RAIL-2IL-3IL-4IL-5IL-6IL-10IL-12IL-13IL-15IL-17IL-18IL-19IL-20IL-25IL-27IL-33

Genes (11): ACKR3, CCR1, CCR2, CCR5, CCR6, CCR7, CX3CR1, CXCR2, CXCR3, CXCR4, CXCR6
Column: main.nxml--Receptor

Genes (11): IL10, IL13, IL15, IL17A, IL18, IL2, IL27, IL3, IL4, IL5, IL6
Column: main.nxml--Interleukin

Paper: PMC4671520
